Paper: PMC5894239
Source: Rummagene, which extracts columns of genes from supplementary tables. Genes are given as human symbols even where the study used another organism, and not in the table's order.

Column: 12864_2018_4591_MOESM9_ESM.xlsx-ST103_mir_upregulated-Gene_name
Caption: of the DE miRNAs, we analyzed the up- and down-regulated target genes separately. Hence, 23**9**  Table S7. List of target genes of the differentially expressed miRNA as predicted by TargetScan (cumulative weighted context++ score < − 0.5) in ST103 or ST12 infected bovine macrophages and the list of overrepresented pathways among these target genes as analyzed by InnateDB. (XLSX 410 kb)
Genes (176): ADH7, ALKAL1, AMMECR1, AMPD3, ANAPC11, AP1S2, AP3B2, ARF4, AS3MT, ASCC1, ATG4A, ATOH7, ATPAF1, ATXN10, BOD1L2, BORA, BRWD3, BTG2, C1QTNF9, CALB2, CCDC146, CD5L, CDC25C, CDKN1B, CDKN2AIP, CDKN2D, CFAP263, CHST9, CKMT1B, CLMP, CLVS2, COL9A3, CST3, CST9L, CTNNA1, CXCL11, CYB561D1, CYP3A5, DALRD3, DBX2, DCX, DDIT4, DMC1, DMRTB1, DOK2, EAF1, EIF5A2, ERBB4, ESR1, EXOSC10, FAM186B, FAN1, FCHO2, FOXJ3, FRMD6, FUNDC2, GABRA1, GABRB2, GALNT3, GALNT4, GALNT9, GHRL, GNG10, GNG5, GOLT1B, GPR68, GZMA, H2BC21, HECTD2, HNRNPD, HRNR, IGSF1, IRX5, IST1, KATNAL2, KBTBD4, KCNJ2, KIT, KRABD4, LIN28B, LIPA, MAB21L3, MACO1, MAGT1, MATCAP2, MBD2, MDGA2, MEIS1, MIDN, MIMS1, MORC4, MTARC1, MYBL1, MYLIP, NADK, NAT2, NFE2L2, NRAS, NRXN1, NTF3, NUP155, NXPE3, ONECUT1, ONECUT2, ONECUT3, OR13H1, OSTN, PAIP2, PCMTD1, PGAP1, PGBD4, PHACTR4, PHLDB2, PNLIPRP3, PNO1, POC1B-GALNT4, POU2F1, POU6F2, PPCS, PPP2R2A, PRDM6, PSMA4, RAB27B, RANBP17, RAP1B, RARB, RFX7, RGS7BP, RMND5A, RNF146, RNF34, RRAGA, SBK1, SCRN3, SERPINA5, SESN3, SFXN2, SKAP2, SLC10A3, SLC37A4, SLC44A5, SNRPA1, SNTG1, SOCS5, SP9, SPATA33, SRD5A3, SRSF2, STEAP1B, STK3, SYNJ2, SYT10, TAS2R14, TENT5A, TESK2, TMEM14B, TMEM14C, TMEM200C, TMEM260, TNC, TRAF5, TRAF6, TRIM9, TRIP13, TSC22D3, UBE2W, UBL3, WSB2, YBX3, ZBTB37, ZFP36, ZFP41, ZFYVE16, ZGLP1, ZKSCAN8, ZNF277

Column: 12864_2018_4591_MOESM9_ESM.xlsx-ST103_mir_upregulated-Ensembl_ID
Genes (178): ADH7, ALKAL1, AMMECR1, AMPD3, ANAPC11, AP1S2, AP3B2, ARF4, AS3MT, ASCC1, ATG4A, ATOH7, ATPAF1, ATXN10, BOD1L2, BORA, BRWD3, BTG2, C1QTNF9, C5orf47, CALB2, CCDC146, CD5L, CDC25C, CDKN1B, CDKN2AIP, CDKN2D, CFAP263, CHST9, CKMT1B, CLMP, CLVS2, COL9A3, CST3, CST9L, CTNNA1, CXCL11, CYB561D1, CYP3A5, DALRD3, DBX2, DCX, DDIT4, DMC1, DMRTB1, DOK2, EAF1, EIF5A2, ERBB4, ESR1, EXOSC10, EZHIP, FAM186B, FAN1, FCHO2, FOXJ3, FRMD6, FUNDC2, GABRA1, GABRB2, GALNT3, GALNT4, GALNT9, GHRL, GNG10, GNG5, GOLT1B, GPR68, GZMA, H2BC21, HECTD2, HNRNPD, HRNR, IGSF1, IRX5, IST1, KATNAL2, KBTBD4, KCNJ2, KIT, KRABD4, LIN28B, LIPA, LOC124900286, MAB21L3, MACO1, MAGT1, MATCAP2, MBD2, MDGA2, MEIS1, MIDN, MIMS1, MORC4, MTARC1, MYBL1, MYLIP, NADK, NAT2, NFE2L2, NRAS, NRXN1, NTF3, NUP155, NXPE3, ONECUT1, ONECUT2, ONECUT3, OR13H1, OSTN, PAIP2, PCMTD1, PGAP1, PGBD4, PHACTR4, PHLDB2, PNLIPRP3, PNO1, POC1B-GALNT4, POU2F1, POU6F2, PPCS, PPP2R2A, PRDM6, PSMA4, RAB27B, RANBP17, RAP1B, RARB, RFX7, RGS7BP, RMND5A, RNF146, RNF34, RRAGA, SBK1, SCRN3, SERPINA5, SESN3, SFXN2, SKAP2, SLC10A3, SLC37A4, SLC44A5, SNRPA1, SNTG1, SOCS5, SP9, SPATA33, SRD5A3, SRSF2, STEAP1B, STK3, SYNJ2, SYT10, TENT5A, TESK2, TMEM14B, TMEM14C, TMEM200C, TMEM260, TNC, TRAF5, TRAF6, TRIM9, TRIP13, TSC22D3, UBE2W, UBL3, WSB2, YBX3, ZBTB37, ZFP36, ZFP41, ZFYVE16, ZGLP1, ZKSCAN8, ZNF277

Column: 12864_2018_4591_MOESM9_ESM.xlsx-ST103_mir_downregulated-Gene_name
Genes (226): ACADS, ACTN1, ADRB1, AKR1B10, AKR1B15, AKR1E2, ALYREF, ANKDD1B, ANKRA2, ANP32E, AP5S1, AQP1, ARMC10, ARPC5, ASCL4, ATP1B3, B3GNT9, BARHL1, BCL2L1, BCR, BHLHE40, BSND, BTC, C1R, C8G, CABP2, CAPN11, CAPN6, CBLN3, CCDC178, CCDC25, CCDC86, CCL11, CD247, CD53, CD83, CDK6, CDV3, CHAC1, CIRSR, CKB, CLPS, CMC4, COMMD7, CRHBP, CRLF3, CST3, CTF1, CTPS2, DAB2IP, DBNDD2, DEFB132, DKKL1, DLX6, DNTTIP1, DRAXIN, DYNC1LI1, DYNC1LI2, EFHC2, EFNA3, EIF3L, ERICH1, EVX1, FAM193B, FAM53C, FCSK, FKBP9, FOS, FUT9, GABARAPL2, GAPDH, GATAD2B, GBX2, GINS4, GOLGA7B, GPR155, GPR161, GPR173, GPX3, GSG1L, GYPA, HDGFL3, HMOX1, HOXC12, HSPB6, HSPB8, HYLS1, IGF2R, IGFL1, IQCF3, IQSEC1, ISM1, JCAD, KHDRBS3, KRABD4, KRTAP1-3, KRTAP21-2, KRTAP4-1, KRTAP4-8, LCE2D, LDAF1, LDOC1, LELP1, LHCGR, LRRC10, LRRC58, MAMDC4, MARCHF9, MC5R, MDGA2, MOGAT2, MPC1, MRAP, MRPL43, MYF5, NALF2, NAPA, NICN1, NRARP, NRSN2, ONECUT2, ONECUT3, OPALIN, OR2T3, ORC6, PABPC1L, PCGF2, PHLDA2, PHYHIP, PIANP, PIGQ, PLN, PPM1N, PRB3, PROK1, PRR18, PRSS37, PURA, PXDC1, PXK, PYDC1, RAB5C, RAD54B, RANBP10, RBFOX3, RBM14, RCVRN, RFPL4B, RGS18, RGS8, RPE, RPS16, RSPO4, S100A14, SAMD13, SASH3, SCN3B, SH2D4B, SHISA6, SHISA7, SIX2, SKA2, SKOR1, SLAIN1, SLC10A3, SLC1A2, SLC35E2B, SLC39A9, SLC8A1, SLC8A2, SMOX, SMPD3, SMTNL1, SNAPC3, SNTA1, SNTG2, SNURF, SPARCL1, SPZ1, SRF, ST6GALNAC3, STEAP1, SYNDIG1L, TAF13, TBC1D14, TBL1X, TEX35, TLCD1, TM4SF5, TMEFF1, TMEM178B, TMEM213, TMEM38B, TMPRSS11A, TNS1, TOMM7, TRAF1, TRMT112, TSLIG3A, TSN, TSPAN18, TUBB4A, TXNL4A, UBE2L3, UGT2A1, UPF3A, USP38, VAMP2, VGLL1, VIM, WARS2, YBX3, ZBED3, ZFP42, ZKSCAN8, ZNF213, ZNF23, ZNF488, ZNF583, ZNF615, ZNF616, ZNF619, ZNF674, ZNG1A, ZNG1E, ZXDC

Column: 12864_2018_4591_MOESM9_ESM.xlsx-ST103_mir_downregulated-Ensembl_ID
Genes (235): ACADS, ACTN1, ADRB1, AKR1B10, AKR1B15, AKR1E2, ALYREF, ANKDD1B, ANKRA2, ANP32E, AP5S1, AQP1, ARMC10, ARPC5, ASCL4, ATP1B3, B3GNT9, BARHL1, BCL2L1, BCR, BMERB1, BSND, BTC, C18orf54, C1R, C1orf174, C5orf46, C8G, CABP2, CAPN11, CAPN6, CBLN3, CCDC178, CCDC25, CCDC32, CCDC86, CCL11, CD247, CD53, CD83, CDK6, CDV3, CHAC1, CIRSR, CKB, CLPS, CMC4, COMMD7, CRHBP, CRLF3, CST3, CTF1, CTPS2, DAB2IP, DBNDD2, DEFB132, DKKL1, DLX6, DNTTIP1, DRAXIN, DYNC1LI1, DYNC1LI2, EFHC2, EFNA3, EIF3L, ERICH1, EVX1, FAM193B, FAM53C, FCSK, FKBP9, FOS, FUT9, GABARAPL2, GAPDH, GATAD2B, GBX2, GINS4, GOLGA7B, GPR155, GPR161, GPR173, GPX3, GSG1L, GYPA, HDGFL3, HMOX1, HOXC12, HSPB6, HSPB8, HYLS1, IGF2R, IGFL1, IQCF3, IQSEC1, ISM1, JCAD, KHDRBS3, KRABD4, KRTAP1-3, KRTAP21-2, KRTAP4-1, KRTAP4-8, LCE2D, LDAF1, LDOC1, LELP1, LHCGR, LRRC10, LRRC58, MAMDC4, MARCHF9, MC5R, MDGA2, MISO1, MOGAT2, MPC1, MPIG6B, MRAP, MRPL43, MYF5, NALF2, NAPA, NICN1, NRARP, NRSN2, ONECUT2, ONECUT3, OPALIN, OR2T3, ORC6, PABPC1L, PCGF2, PHLDA2, PHYHIP, PIANP, PIGQ, PLN, PPM1N, PRB3, PROK1, PRR18, PRSS37, PURA, PXDC1, PXK, PYDC1, RAB5C, RAD54B, RANBP10, RBFOX3, RBM14, RCVRN, RFPL4B, RGS18, RGS8, RIMOC1, RPE, RPS16, RSPO4, S100A14, SAMD13, SARS1, SASH3, SCN3B, SH2D4B, SHISA6, SHISA7, SIX2, SKA2, SKOR1, SLAIN1, SLC10A3, SLC1A2, SLC35E2B, SLC39A9, SLC8A1, SLC8A2, SMOX, SMPD3, SMTNL1, SNAPC3, SNTA1, SNTG2, SNURF, SPARCL1, SPZ1, SRF, ST6GALNAC3, STEAP1, SYNDIG1L, TAF13, TBC1D14, TBL1X, TEX35, TEX55, TLCD1, TM4SF5, TMEFF1, TMEM178B, TMEM213, TMEM38B, TMPRSS11A, TNS1, TOMM7, TRAF1, TRMT112, TSLIG3A, TSN, TSPAN18, TUBB4A, TXNL4A, UBE2L3, UGT2A1, UPF3A, USP38, VAMP2, VGLL1, VIM, WARS2, YBX3, ZBED3, ZFP42, ZKSCAN8, ZNF213, ZNF23, ZNF488, ZNF583, ZNF615, ZNF616, ZNF619, ZNF674, ZNG1A, ZNG1E, ZXDC

Column: 12864_2018_4591_MOESM9_ESM.xlsx-ST12_mir_upregulated-Gene_name
Genes (445): ABCD2, ACO2, ACOXL, ACSL3, ACTA1, ACTC1, ADAMTS3, ADH7, ADM2, AGK, AKNA, ALDOA, ALKAL1, AMER3, AMMECR1, AMPD3, ANAPC11, ANGEL2, ANKRA2, ANKRD2, ANKRD23, ANKRD52, ANKS4B, AP2S1, AP3B2, APOC3, ARF4, ARHGAP42, ARHGEF7, ARID2, ARMCX1, ASCC1, ASCL4, ASH2L, ATG16L1, ATG4A, ATG9B, ATOH7, ATP10D, ATP6V1G2, ATP8A1, ATXN10, B3GNT5, BAIAP2L2, BCL2L1, BFSP2, BGN, BOC, BOD1L2, BRI3BP, BRWD3, BTG2, C1QTNF1, C1QTNF9, CACUL1, CAMK1, CAMK2N1, CAPNS1, CBX7, CCDC146, CCNE2, CCNG1, CD5L, CDC25C, CDKN1B, CDKN2AIP, CDKN2D, CHEK2, CHIC2, CHST9, CKMT1B, CLDN2, CLMP, CLPS, CLVS2, CNNM1, COL25A1, COL9A3, COMMD2, CST3, CST9L, CTSA, CYB561A3, CYP24A1, CYP3A5, CYP8B1, CYTIP, CYYR1, DALRD3, DCDC2B, DCST1, DCTD, DCX, DDIT4, DESI2, DGCR6, DHRS4, DHRS4L2, DLEU7, DLGAP1, DMC1, DMRTB1, DOK2, DOLPP1, DUSP4, E2F7, EAF1, ECE2, ECT2, EHD2, EIF5A2, ELK3, EML1, EN1, ENO4, EPS8L3, ERBB4, ESR1, EVA1A, EXOSC10, F11R, FAM133A, FAM186B, FAM222B, FAM43A, FAN1, FAP, FBXL7, FBXO45, FBXW7, FGF5, FIBCD1, FJX1, FKBP14, FKBP8, FOS, FOXD1, FOXG1, FSTL3, FUNDC2, FUT8, G6PD, GABRA1, GALNT18, GALNT4, GALNT9, GJB4, GNB3, GNG10, GNG2, GNG5, GOLT1B, GORASP1, GPR137, GPR68, GRAP, GTPBP8, GTSF1, GYS1, GZMA, H3-3A, HECTD2, HEPHL1, HMG20A, HNRNPA1, HNRNPD, HOXB9, HOXC4, HPRT1, HRH1, HRK, HRNR, HS6ST1, HSBP1, HSD17B14, HSPB6, HSPB7, IGFBP5, IGSF1, IL1RAPL2, IL6ST, INO80D, IQSEC2, IRX4, IRX5, ISM1, IST1, ITGA11, KANSL1L, KATNAL2, KBTBD4, KCNAB2, KCNC1, KCNC3, KCNJ6, KCTD15, KCTD17, KCTD2, KIAA1143, KIAA1210, KIT, KLC2, KLHL20, KRABD4, KRT82, LCA5, LGI1, LGI3, LHX8, LIMA1, LIN28A, LMO2, LRRC3, LRRC63, LY6G5B, LYL1, LYPD4, MAB21L1, MACO1, MAX, MBD2, MBLAC2, MBNL3, MEIS1, MEX3B, MGAT3, MIDN, MIMS1, MKKS, MKRN3, MORC4, MRPS10, MTARC1, MUC15, MX1, MXD1, MYBL1, MYBPC2, MYLIP, NAA11, NADK, NCDN, NDNF, NDUFA11, NEDD4, NFE2L2, NICN1, NKAIN1, NKX6-3, NR6A1, NRAS, NRXN2, NTF3, NUDT3, NUP155, ONECUT3, OR13H1, OR6K2, OSTN, OTX1, P2RY13, PAIP2, PALLD, PAX5, PCBD2, PCK1, PCLAF, PCMTD1, PDP2, PDSS2, PFN1, PGAP1, PGBD4, PGLYRP1, PGM1, PHACTR4, PHF19, PI4K2B, PIP4K2A, PNLIPRP3, PNO1, POC1B-GALNT4, POLR2J2, POMGNT1, PPA1, PPARD, PPP1R13B, PPP1R2, PPP2R2A, PRADC1, PRDM1, PRICKLE3, PRIMA1, PRKAR2A, PRKRA, PRRC2A, PSMA4, PSMB6, PTP4A1, PTPN7, PTS, PUSL1, RAB3A, RAB3B, RAP1B, RARB, RASL10B, RASSF5, RAX, RCN2, REEP3, REPIN1, RFX7, RFXAP, RHOJ, RNF11, RNF122, RNF146, RNF182, RNF224, RNF34, RNF39, RNF6, ROGDI, RRAD, RRAGA, RS1, RSPO4, RTL6, RUNX3, SBK1, SCML2, SCN1B, SCN9A, SCPEP1, SCRN3, SCRT2, SDK2, SEC31A, SERPINA5, SESN3, SETD1B, SH3BP5L, SLC10A3, SLC1A4, SLC25A23, SLC25A34, SLC34A1, SLC35D3, SLC52A2, SLC7A10, SLC7A5, SLC9C1, SLC9D1, SNRPA1, SNTG1, SNX29, SOCS1, SOD3, SP9, SPAST, SPATA33, SPRED1, SRP14, SRSF7, SSBP3, SSR2, STEAP1B, STEAP3, STIM2, STX2, SUMF1, SYNGR3, SYP, SYT10, SYT11, SYT13, TAF13, TAFA3, TAS2R14, TENT4A, TENT5A, TFDP1, THSD4, TIMM17B, TIMP2, TLR9, TMEM100, TMEM14B, TMEM14C, TMEM200C, TMEM233, TMEM38B, TNFRSF8, TNFSF12, TNFSF12-TNFSF13, TNFSF13, TNFSF8, TNRC6A, TNXB, TPBGL, TRAF5, TRAF6, TRARG1, TRIM39, TRIM5, TRIM9, TRIP13, TRMT2A, TRPV2, TSC22D3, TSPAN4, TSSK1B, TTLL7, TTPA, TUSC2, TVP23B, UBE2I, UBE2W, UBXN10, UCP3, URM1, UTP14C, UTS2B, VAMP2, VAV3, WSB2, XKR7, XYLT1, YWHAH, ZBTB37, ZC3H4, ZDHHC20, ZFP36, ZFP36L1, ZFP41, ZFYVE16, ZGLP1, ZMAT2, ZNF143, ZNF277, ZNF385A, ZNF740, ZNHIT6, ZNRF1

Column: 12864_2018_4591_MOESM9_ESM.xlsx-ST12_mir_upregulated-Ensembl_ID
Genes (451): ABCD2, ACO2, ACOXL, ACSL3, ACTA1, ACTC1, ACTMAP, ADAMTS3, ADH7, ADM2, AGK, AKNA, ALDOA, ALKAL1, AMER3, AMMECR1, AMPD3, ANAPC11, ANGEL2, ANKRA2, ANKRD2, ANKRD23, ANKRD52, ANKS4B, AP2S1, AP3B2, APOC3, ARF4, ARHGEF7, ARID2, ARMCX1, ASCC1, ASCL4, ASH2L, ATG16L1, ATG4A, ATG9B, ATOH7, ATP10D, ATP6V1G2, ATP8A1, ATXN10, B3GNT5, BAIAP2L2, BCL2L1, BFSP2, BGN, BOC, BOD1L2, BRI3BP, BRWD3, BTG2, C1QTNF1, C1QTNF9, C1orf21, C8orf82, CACUL1, CAMK1, CAMK2N1, CAPNS1, CBX7, CCDC146, CCNE2, CCNG1, CD5L, CDC25C, CDKN1B, CDKN2AIP, CDKN2D, CFAP410, CHEK2, CHIC2, CHST9, CKMT1B, CLDN2, CLMP, CLPS, CLVS2, CNNM1, COL25A1, COL9A3, COMMD2, CST3, CST9L, CTSA, CYB561A3, CYP24A1, CYP3A5, CYP8B1, CYTIP, CYYR1, DALRD3, DCDC2B, DCST1, DCTD, DCX, DDIT4, DESI2, DGCR6, DHRS4, DHRS4L2, DLEU7, DLGAP1, DMC1, DMRTB1, DOK2, DOLPP1, DUSP4, E2F7, EAF1, ECE2, ECT2, EHD2, EIF5A2, ELK3, EML1, EN1, ENO4, EPS8L3, ERBB4, ESR1, EVA1A, EXOSC10, EZHIP, F11R, FAM133A, FAM186B, FAM222B, FAM43A, FAN1, FAP, FBXL7, FBXO45, FBXW7, FGF5, FIBCD1, FJX1, FKBP14, FKBP8, FOS, FOXD1, FOXG1, FSTL3, FUNDC2, FUT8, G6PD, GABRA1, GALNT18, GALNT4, GALNT9, GJB4, GNB3, GNG10, GNG2, GNG5, GOLT1B, GORASP1, GPR137, GPR68, GRAP, GTPBP8, GTSF1, GYS1, GZMA, H3-3A, HECTD2, HEPHL1, HMG20A, HNRNPA1, HNRNPD, HOXB9, HOXC4, HPRT1, HRH1, HRK, HRNR, HS6ST1, HSBP1, HSD17B14, HSPB6, HSPB7, IGFBP5, IGSF1, IL1RAPL2, IL6ST, INO80D, IQSEC2, IRX4, IRX5, ISM1, IST1, ITGA11, KANSL1L, KATNAL2, KBTBD4, KCNAB2, KCNC1, KCNC3, KCNJ6, KCTD15, KCTD17, KCTD2, KIAA1143, KIAA1210, KIT, KLC2, KLHL20, KRABD4, KRT82, LCA5, LGI1, LGI3, LHX8, LIMA1, LIN28A, LMO2, LOC124900286, LRMDA, LRRC3, LRRC63, LY6G5B, LYL1, LYPD4, MAB21L1, MACO1, MAX, MBD2, MBLAC2, MBNL3, MEIS1, MEX3B, MGAT3, MIDN, MIMS1, MKKS, MKRN3, MORC4, MRPS10, MTARC1, MUC15, MX1, MXD1, MYBL1, MYBPC2, MYLIP, NAA11, NADK, NCDN, NDNF, NDUFA11, NEDD4, NFE2L2, NICN1, NKAIN1, NKX6-3, NR6A1, NRAS, NRXN2, NTF3, NUDT3, NUP155, ONECUT3, OR13H1, OR6K2, OSTN, OTX1, P2RY13, PAIP2, PALLD, PAX5, PCBD2, PCK1, PCLAF, PCMTD1, PDP2, PDSS2, PFN1, PGAP1, PGBD4, PGLYRP1, PGM1, PHACTR4, PHF19, PI4K2B, PIERCE1, PIP4K2A, PNLIPRP3, PNO1, POC1B-GALNT4, POLR2J2, POMGNT1, PPA1, PPARD, PPP1R13B, PPP1R2, PPP2R2A, PRADC1, PRDM1, PRICKLE3, PRIMA1, PRKAR2A, PRKRA, PRRC2A, PSMA4, PSMB6, PTP4A1, PTPN7, PTS, PUSL1, RAB3A, RAB3B, RAP1B, RARB, RASL10B, RASSF5, RAX, RCN2, REEP3, REPIN1, RFX7, RFXAP, RHOJ, RNF11, RNF122, RNF146, RNF182, RNF224, RNF34, RNF39, RNF6, ROGDI, RRAD, RRAGA, RS1, RSPO4, RTL6, RUNX3, SBK1, SCML2, SCN1B, SCN9A, SCPEP1, SCRN3, SCRT2, SDK2, SEC31A, SERPINA5, SESN3, SETD1B, SH3BP5L, SLC10A3, SLC1A4, SLC25A23, SLC25A34, SLC34A1, SLC35D3, SLC52A2, SLC7A10, SLC7A5, SLC9C1, SLC9D1, SNRPA1, SNTG1, SNX29, SOCS1, SOD3, SP9, SPAST, SPATA33, SPRED1, SRP14, SRSF7, SSBP3, SSR2, STEAP1B, STEAP3, STIM2, STX2, SUMF1, SYNGR3, SYP, SYT10, SYT11, SYT13, TAF13, TAFA3, TENT4A, TENT5A, TFDP1, THSD4, TIMM17B, TIMP2, TLR9, TMEM100, TMEM14B, TMEM14C, TMEM200C, TMEM233, TMEM38B, TNFRSF8, TNFSF12, TNFSF12-TNFSF13, TNFSF13, TNFSF8, TNRC6A, TNXB, TPBGL, TRAF5, TRAF6, TRARG1, TRIM39, TRIM5, TRIM9, TRIP13, TRMT2A, TRPV2, TSC22D3, TSPAN4, TSSK1B, TTLL7, TTPA, TUSC2, TVP23B, UBE2I, UBE2W, UBXN10, UCP3, URM1, UTP14C, UTS2B, VAMP2, VAV3, WSB2, XKR7, XYLT1, YWHAH, ZBTB37, ZC3H4, ZDHHC20, ZFP36, ZFP36L1, ZFP41, ZFYVE16, ZGLP1, ZMAT2, ZNF143, ZNF277, ZNF385A, ZNF740, ZNHIT6, ZNRF1

Column: 12864_2018_4591_MOESM9_ESM.xlsx-ST12_mir_downregulated-Gene_name
Genes (954): A4GALT, AARS1, AASDHPPT, ABHD2, ABHD6, ABRACL, ACADS, ACHE, ACTC1, ACTN1, ACVR1, ACVR1B, ADAM23, ADAMTS14, ADAMTS3, ADM2, ADRB1, AFF4, AFG1L, AFM, AGAP2, AKR1B10, AKR1B15, AKR1E2, ALKAL2, ALPK3, ALPP, ALYREF, AMPH, ANAPC7, ANGPT2, ANKDD1B, ANKRA2, ANKS4B, ANO10, ANP32E, ANXA4, AP5S1, AQP1, ARHGAP42, ARHGEF18, ARID3A, ARID3B, ARK2C, ARMC10, ARPC5, ARRB2, ARSJ, ART4, ASB13, ASB15, ASCL4, ASPNAT, ATOSB, ATP1A1, ATP1B3, ATP2B3, ATP6V0E1, ATP8A1, ATRN, ATXN3, ATXN7L3, AZIN1, B3GNT5, B3GNT9, B4GALNT3, BAG5, BAK1, BAMBI, BARHL1, BATF2, BAX, BCAT2, BCL2L1, BDNF, BEND4, BEST3, BGN, BHLHE40, BLVRB, BMF, BMP4, BMP5, BPIFA2, BRI3BP, BSND, BTBD19, BTBD3, BTC, BTF3, BTG2, BYSL, C2CD2, C8A, CA3, CA8, CABP2, CABP7, CACNA2D3, CACNG6, CADM4, CALY, CAMK2A, CAMK2N1, CAMKK1, CAMKV, CAPN11, CAPN6, CASP7, CBLN2, CBLN3, CBX7, CC2D1B, CCDC152, CCDC169-SOHLH2, CCDC175, CCDC18, CCDC180, CCDC25, CCDC6, CCDC86, CCL11, CCL26, CCNE2, CCNJ, CCT6B, CD247, CD300E, CD37, CD53, CD63, CD69, CD99L2, CDC42SE1, CDCA5, CDH5, CDIP1, CDK11A, CDK2AP2, CDK5RAP1, CDK6, CDO1, CDPF1, CDV3, CEACAM16, CEACAM4, CELF3, CHMP6, CHP2, CHRAC1, CHTF8, CIRSR, CLDN16, CLDN22, CLEC5A, CLPS, CLSTN2, CMC4, CNEP1R1, COL25A1, COMMD7, CPEB3, CPNE9, CRHBP, CRIPTO, CRLF3, CRY2, CST3, CTDSP2, CTF1, CTPS2, CTSD, CTSE, CTU2, CYP24A1, CYP2S1, CYP3A43, CYP3A5, CYP4F22, CYYR1, DAB2IP, DAPK3, DAZAP1, DBNDD2, DCAF6, DCP1A, DCUN1D4, DCX, DDI2, DDX1, DEFB129, DEFB132, DESI2, DHRS13, DHX15, DIRAS1, DIS3L2, DKKL1, DLG4, DLGAP1, DLX5, DLX6, DMRTA1, DMRTA2, DNAAF19, DNAJC11, DNAJC4, DNER, DNTTIP1, DOCK3, DOLPP1, DRAM2, DRAXIN, DSTN, DUS1L, DUS2, DUSP10, DUSP9, DYNC1I1, DYNC1LI1, DYNC1LI2, E2F7, EAF1, EDNRA, EFNA3, EHF, EIF3L, EIF4E3, ELOVL2, ELP6, ENG, ENSA, ENTR1, EPHX1, ERCC8, ERGIC2, ERICH1, ETF1, ETV3, EVA1B, EXTL1, F11, FAM110C, FAM133A, FAM163B, FAM167A, FAM184B, FAM193B, FAM20C, FAM219A, FAM221A, FAM43A, FAM43B, FAM47E, FAM53B, FAM53C, FAP, FASLG, FAT2, FBXL19, FBXL5, FBXO3, FBXO33, FBXO45, FBXW4, FBXW7, FCER2, FCSK, FGFBP3, FIBIN, FIGN, FKBP14, FKBP9, FLT3LG, FLYWCH1, FNIP1, FOS, FOXD1, FOXG1, FOXN1, FOXO6, FOXP3, FOXS1, FPGS, FSIP1, FUBP1, G3BP2, G6PC3, GABARAP, GABBR2, GADD45G, GAPDH, GATA6, GBX2, GCNT1, GEMIN8, GET3, GIPC3, GJB4, GJB6, GJC1, GLT6D1, GLTP, GLYR1, GNG10, GNG3, GOLGA7B, GORASP1, GPN2, GPR155, GPR161, GPR171, GPR173, GPR62, GPR83, GPX3, GRAP, GRB7, GRIN2B, GSC2, GTF2IRD2, GTPBP2, GUCA2B, GYPA, H2AC25, H3C3, H4C14, H4C15, HABP2, HAGH, HAPLN2, HDGFL3, HEPHL1, HES2, HINFP, HIPK3, HMG20B, HMGB1, HMGN2, HMOX1, HNF1A, HNRNPM, HOXA3, HOXC12, HPGDS, HS1BP3, HS3ST1, HSD17B11, HSPB6, HSPB8, HYLS1, ID4, IDNK, IFI35, IFNGR1, IGF2BP2, IGF2R, IGFBP3, IGFL1, IGLON5, IL10, IL17REL, IL1RAPL2, IL34, INO80D, INSYN2A, IPO13, IQCF3, IQSEC1, IQSEC2, IRF4, IRGC, IRS2, IRX4, IRX5, ISM1, ISY1-RAB43, ITM2C, ITPRIPL2, JPT1, KAT8, KCNA5, KCNC3, KCNH6, KCNIP3, KCNJ2, KCNJ9, KCNK4, KCNQ3, KCTD2, KCTD7, KDM8, KEAP1, KHDRBS3, KIAA1328, KIAA1755, KIF19, KLF13, KLF4, KLHL20, KLHL21, KLHL42, KMT2D, KPNA5, KRABD4, KRT24, KRT26, KRTAP1-3, KRTAP10-1, KRTAP10-5, KRTAP12-2, KRTAP21-2, KRTAP4-1, KRTAP4-8, KRTAP5-6, KSR2, LASP1, LBH, LCN8, LDAF1, LDB1, LDOC1, LELP1, LEMD2, LFNG, LGALS12, LGALS9, LGALS9C, LGI1, LHCGR, LHFPL2, LHX8, LIMA1, LIN28A, LIN28B, LITAF, LMAN1L, LRFN2, LRRC10, LRRC18, LRRC4, LRRC58, LRRIQ1, LSMEM1, LURAP1, LY6E, LYG2, LYSET, LYSMD1, LYSMD3, LYZL6, MAGEF1, MAN1B1, MAN2A1, MAN2C1, MAP2K7, MAP6D1, MAPK11, MARCHF9, MARK4, MAT1A, MATK, MC5R, MCHR1, MDGA1, MDGA2, MEGF11, MEIS1, MEP1B, METTL18, MEX3B, MFHAS1, MFRP, MFSD2A, MIPOL1, MIX23, MKNK1, MKRN3, MLEC, MLKL, MLLT6, MMP13, MMP24, MMP3, MOB1B, MOGAT2, MOGS, MORC3, MOSPD3, MOXD1, MPC1, MRAP, MRPL43, MRPL49, MRPS18A, MSX1, MTA2, MVB12B, MYF5, MYL12B, MYO18A, MYO5B, MYOM3, MYORG, MYOZ3, MZT1, NAA15, NAA50, NAA60, NACC1, NALF2, NAPA, NAPB, NCK2, NECAB1, NEDD4, NEFM, NEU1, NEUROD6, NEUROG2, NFIC, NICN1, NKX2-3, NLGN3, NMNAT3, NOVA1, NPFFR1, NPLOC4, NR6A1, NRARP, NRSN2, NSFL1C, NTN1, NTSR1, NUDCD3, NUDT10, NUPR1, ODAD2, OLFML2A, ONECUT2, ONECUT3, OPALIN, OR2T3, OR4N2, OR52W1, OR6K6, ORM2, ORMDL1, ORMDL3, OSBPL1A, OSBPL9, OVOL3, OXGR1, OXT, P2RY1, PABPC1L, PABPC1L2A, PABPC1L2B, PACRGL, PACSIN1, PAIP2, PARL, PARP6, PAX7, PCDH1, PCGF2, PCLAF, PCOLCE2, PCSK7, PCTP, PDSS2, PDYN, PDZD4, PEG10, PFKFB3, PGM1, PGM2, PGPEP1, PHB2, PHLDA2, PHYHIP, PI4K2B, PIANP, PID1, PIGG, PIP4K2A, PITHD1, PKIG, PKMYT1, PLA2G2C, PLA2G2D, PLA2G2F, PLA2G5, PLEKHA8, PLEKHB2, PLK2, PLLP, PLN, PLVAP, PNKD, PNRC1, PODXL, POGZ, POLE4, POLR2J2, POTEG, POTEM, POU5F1B, PPARG, PPIP5K1, PPM1D, PPM1N, PPP1R14C, PPP1R2, PPP1R37, PPP2R3A, PPP2R5B, PRB3, PRDM1, PRDX2, PRKAA2, PRKN, PRKX, PROK1, PRPH2, PRR18, PRRG2, PRSS37, PRXL2A, PSMB11, PSMB8, PSMD5, PTGES, PTP4A1, PTPN2, PTTG1IP, PURA, PXDC1, PXK, PYDC1, RAB1A, RAB20, RAB24, RAB28, RAB32, RAB41, RAB43, RAB5C, RABAC1, RABGEF1, RAD23B, RAD54B, RAD54L2, RANBP10, RAPGEF4, RARB, RASSF8, RBFOX3, RBM23, RBM47, RBPMS2, RCOR2, REEP3, REEP5, REEP6, RET, RFPL4B, RFXANK, RGS18, RGS8, RHBDL2, RILPL2, RIPPLY1, RNASEH2C, RNF167, RNF185, RPL15, RPL7L1, RPS19BP1, RPS9, RRAD, RSPO4, RTF2, RTL8A, RTL8B, RUFY3, RXFP3, S100A11, S100A14, S100B, S1PR2, SAA4, SACK1F, SAMD10, SAMD12, SAMD13, SASH3, SBDS, SCAMP5, SCARB1, SCN3B, SCN4B, SCN9A, SCRT2, SDCBP, SEC13, SEMA4C, SEMA4D, SERPINE2, SERPINH1, SGCE, SGK1, SGK3, SH2D4B, SH3BGRL2, SH3BGRL3, SH3TC2, SHISA6, SHISA7, SHISAL1, SIRT2, SIX2, SKA2, SKOR1, SLC10A3, SLC12A5, SLC16A2, SLC16A8, SLC17A1, SLC17A6, SLC1A2, SLC1A6, SLC2A1, SLC35D3, SLC37A2, SLC39A10, SLC39A9, SLC5A6, SLC6A13, SLC7A10, SLC8A1, SLC8A2, SLCO2B1, SLITRK2, SLN, SMAP1, SMARCA5, SMC3, SMIM20, SMIM3, SMOX, SMPD3, SMTNL1, SNAPC3, SNN, SNTA1, SNTG2, SNURF, SNX33, SOBP, SOCS1, SOCS5, SOHLH2, SOST, SOWAHD, SOX10, SP5, SP6, SP8, SPAST, SPG21, SPHKAP, SPOCD1, SPP2, SPPL2C, SPRYD4, SPTBN2, SPTLC3, SPZ1, SREK1, SRF, SRP14, SRRM4, SRSF7, SRXN1, SSBP3, ST6GALNAC3, ST8SIA2, STAC3, STARD13, STAT6, STEAP1, STEAP1B, STIM2, STK40, STX1B, STX2, STX3, SUCLG2, SV2B, SYNDIG1L, SYNGR1, SYNGR3, SYNRG, SYT5, SZRD1, TAB2, TAF13, TBC1D14, TBL1X, TCF21, TECTB, TENT4A, TET2, TEX19, TEX35, TFAP2C, TFDP1, TFRC, TGFBR1, THEM6, THOC7, TIFAB, TIPRL, TLCD1, TLE5, TLR6, TMEFF1, TMEM120B, TMEM125, TMEM144, TMEM165, TMEM167A, TMEM170B, TMEM178B, TMEM183A, TMEM213, TMEM254, TMEM38B, TMEM40, TMEM69, TMSB10, TMX1, TNFSF14, TNFSF4, TNRC6A, TNS1, TNXB, TOB1, TOMM7, TOR2A, TPK1, TRAF1, TREML1, TRIAP1, TRIM14, TRIM71, TRMT112, TRMT61B, TRUB1, TSC22D3, TSEN54, TSHZ2, TSNARE1, TSPAN18, TSPAN9, TTC19, TTLL6, TTLL7, TTPA, TTYH3, TUBB4A, TVP23B, TXNDC2, TXNL4A, U2AF2, UBE2E2, UBE2G1, UBE2I, UBE2L3, UBFD1, UBTF, UCMA, UCP3, UGCG, UGP2, UGT2A1, ULBP1, ULBP2, UNC45B, UPF3A, USB1, USP33, USP38, USP48, USP54, UTP14C, UTS2, UXT, VAMP2, VAT1L, VGLL1, VHL, VILL, VPS4B, VRK1, VWC2L, WARS2, WASHC3, WASL, WDR82, XKR7, XKR9, XKRX, YBX3, YWHAB, YWHAG, ZBED3, ZBTB12, ZBTB16, ZC3HC1, ZDHHC20, ZFP62, ZGLP1, ZMYND11, ZNF2, ZNF213, ZNF23, ZNF286A, ZNF3, ZNF331, ZNF354C, ZNF367, ZNF397, ZNF432, ZNF488, ZNF496, ZNF544, ZNF587B, ZNF592, ZNF615, ZNF619, ZNF629, ZNF674, ZNF688, ZNF710, ZNF747, ZNF792, ZNF821, ZNG1A, ZNG1E, ZNHIT3, ZNHIT6, ZNRF1

Column: 12864_2018_4591_MOESM9_ESM.xlsx-ST12_mir_downregulated-Ensembl_ID
Genes (975): A4GALT, AARS1, AASDHPPT, ABHD2, ABHD6, ABRACL, ACADS, ACHE, ACTC1, ACTMAP, ACTN1, ACVR1, ACVR1B, ADAM23, ADAMTS14, ADAMTS3, ADM2, ADRB1, AFF4, AFG1L, AFM, AGAP2, AKR1B10, AKR1B15, AKR1E2, ALKAL2, ALPK3, ALPP, ALYREF, AMPH, ANAPC7, ANGPT2, ANKDD1B, ANKRA2, ANKS4B, ANO10, ANP32E, ANXA4, AP5S1, AQP1, ARHGEF18, ARID3A, ARID3B, ARK2C, ARMC10, ARPC5, ARRB2, ARSJ, ART4, ASB13, ASB15, ASCL4, ASPNAT, ATOSB, ATP1A1, ATP1B3, ATP2B3, ATP5MJ, ATP6V0E1, ATP8A1, ATRN, ATXN3, ATXN7L3, AZIN1, B3GNT5, B3GNT9, B4GALNT3, BAG5, BAK1, BAMBI, BARHL1, BATF2, BAX, BCAT2, BCL2L1, BDNF, BEND4, BEST3, BGN, BLVRB, BMF, BMP4, BMP5, BPIFA2, BRI3BP, BSND, BTBD19, BTBD3, BTC, BTF3, BTG2, BYSL, C10orf105, C12orf43, C18orf54, C19orf38, C1orf115, C1orf141, C1orf198, C1orf210, C2CD2, C5orf46, C6orf47, C8A, CA3, CA8, CABP2, CABP7, CACNA2D3, CACNG6, CADM4, CALY, CAMK2A, CAMK2N1, CAMKK1, CAMKV, CAPN11, CAPN6, CASP7, CBLN2, CBLN3, CBX7, CC2D1B, CCDC152, CCDC169-SOHLH2, CCDC175, CCDC18, CCDC180, CCDC25, CCDC32, CCDC6, CCDC86, CCL11, CCL26, CCNE2, CCNJ, CCT6B, CD247, CD300E, CD37, CD53, CD63, CD69, CD99L2, CDC42SE1, CDCA5, CDH5, CDIP1, CDK11A, CDK2AP2, CDK5RAP1, CDK6, CDO1, CDPF1, CDV3, CEACAM16, CEACAM4, CELF3, CHMP6, CHP2, CHRAC1, CHTF8, CIMIP1, CIRSR, CLDN16, CLDN22, CLEC5A, CLPS, CLSTN2, CMC4, CNEP1R1, COL25A1, COMMD7, CPEB3, CPNE9, CRHBP, CRIPTO, CRLF3, CRY2, CST3, CTDSP2, CTF1, CTPS2, CTSD, CTSE, CTU2, CYP24A1, CYP2S1, CYP3A43, CYP3A5, CYP4F22, CYYR1, DAB2IP, DAPK3, DAZAP1, DBNDD2, DCAF6, DCP1A, DCUN1D4, DCX, DDI2, DDX1, DEFB129, DEFB132, DESI2, DHRS13, DHX15, DIRAS1, DIS3L2, DKKL1, DLG4, DLGAP1, DLX5, DLX6, DMRTA1, DMRTA2, DNAAF19, DNAAF9, DNAJC11, DNAJC4, DNER, DNTTIP1, DOCK3, DOLPP1, DRAM2, DRAXIN, DSTN, DUS1L, DUS2, DUSP10, DUSP9, DYNC1I1, DYNC1LI1, DYNC1LI2, E2F7, EAF1, EDNRA, EFNA3, EHF, EIF3L, EIF4E3, ELOVL2, ELP6, ENG, ENSA, ENTR1, EPHX1, ERCC8, ERGIC2, ERICH1, ETF1, ETV3, EVA1B, EXTL1, F11, FAM110C, FAM133A, FAM163B, FAM167A, FAM184B, FAM187A, FAM193B, FAM20C, FAM219A, FAM221A, FAM43A, FAM43B, FAM47E, FAM53B, FAM53C, FAP, FASLG, FAT2, FBXL19, FBXL5, FBXO3, FBXO33, FBXO45, FBXW4, FBXW7, FCER2, FCSK, FGFBP3, FIBIN, FIGN, FKBP14, FKBP9, FLT3LG, FLYWCH1, FNIP1, FOS, FOXD1, FOXG1, FOXN1, FOXO6, FOXP3, FOXS1, FPGS, FSIP1, FUBP1, G3BP2, G6PC3, GABARAP, GABBR2, GADD45G, GAPDH, GATA6, GBX2, GCNT1, GEMIN8, GET3, GIPC3, GJB4, GJB6, GJC1, GLT6D1, GLTP, GLYR1, GNG10, GNG3, GOLGA7B, GORASP1, GPN2, GPR155, GPR161, GPR171, GPR173, GPR62, GPR83, GPX3, GRAP, GRB7, GRIN2B, GSC2, GTF2IRD2, GTPBP2, GUCA2B, GYPA, H2AC25, H4C14, H4C15, HABP2, HAGH, HAPLN2, HDGFL3, HEPHL1, HES2, HINFP, HIPK3, HMG20B, HMGB1, HMGN2, HMOX1, HNF1A, HNRNPM, HOXA3, HOXC12, HPGDS, HS1BP3, HS3ST1, HSD17B11, HSPB6, HSPB8, HYLS1, ID4, IDNK, IFI35, IFNGR1, IGF2BP2, IGF2R, IGFBP3, IGFL1, IGLON5, IL10, IL17REL, IL1RAPL2, IL34, INO80D, INSYN2A, IPO13, IQCF3, IQSEC1, IQSEC2, IRF4, IRGC, IRS2, IRX4, IRX5, ISM1, ISY1-RAB43, ITM2C, ITPRIPL2, JPT1, KAT8, KCNA5, KCNC3, KCNH6, KCNIP3, KCNJ2, KCNJ9, KCNK4, KCNQ3, KCTD2, KCTD7, KDM8, KEAP1, KHDRBS3, KIAA1328, KIAA1755, KIF19, KLF13, KLF4, KLHL20, KLHL21, KLHL42, KMT2D, KPNA5, KRABD4, KRT24, KRT26, KRTAP1-3, KRTAP10-1, KRTAP10-5, KRTAP12-2, KRTAP21-2, KRTAP4-1, KRTAP4-8, KRTAP5-6, KSR2, LASP1, LBH, LCN8, LDAF1, LDB1, LDOC1, LELP1, LEMD2, LFNG, LGALS12, LGALS9, LGALS9C, LGI1, LHCGR, LHFPL2, LHX8, LIMA1, LIN28A, LIN28B, LITAF, LMAN1L, LOC124900286, LRFN2, LRMDA, LRRC10, LRRC18, LRRC4, LRRC58, LRRIQ1, LSMEM1, LURAP1, LY6E, LYG2, LYSET, LYSMD1, LYSMD3, LYZL6, MAGEF1, MAN1B1, MAN2A1, MAN2C1, MAP2K7, MAP6D1, MAPK11, MARCHF9, MARK4, MAT1A, MATK, MC5R, MCHR1, MDGA1, MDGA2, MEGF11, MEIS1, MEP1B, METTL18, MEX3B, MFHAS1, MFRP, MFSD2A, MIPOL1, MISO1, MIX23, MKNK1, MKRN3, MLEC, MLKL, MLLT6, MMP13, MMP24, MMP3, MOB1B, MOGAT2, MOGS, MORC3, MOSPD3, MOXD1, MPC1, MPIG6B, MRAP, MRPL43, MRPL49, MRPS18A, MSX1, MTA2, MVB12B, MYF5, MYL12B, MYO5B, MYOM3, MYORG, MYOZ3, MZT1, NAA15, NAA50, NAA60, NACC1, NALF2, NAPA, NAPB, NCK2, NECAB1, NEDD4, NEFM, NEU1, NEUROD6, NEUROG2, NFIC, NICN1, NKX2-3, NLGN3, NMNAT3, NOVA1, NPFFR1, NPLOC4, NR6A1, NRARP, NRSN2, NSFL1C, NTN1, NTSR1, NUDCD3, NUDT10, NUPR1, ODAD2, OLFML2A, ONECUT2, ONECUT3, OPALIN, OR2T3, OR4N2, OR52W1, OR6K6, ORM2, ORMDL1, ORMDL3, OSBPL1A, OSBPL9, OVOL3, OXGR1, OXT, P2RY1, PABPC1L, PABPC1L2A, PABPC1L2B, PACRGL, PACSIN1, PAIP2, PARL, PARP6, PAX7, PCARE, PCDH1, PCGF2, PCLAF, PCOLCE2, PCSK7, PCTP, PDSS2, PDYN, PDZD4, PEG10, PFKFB3, PGM1, PGM2, PGPEP1, PHB2, PHLDA2, PHYHIP, PI4K2B, PIANP, PID1, PIGG, PIP4K2A, PITHD1, PKIG, PKMYT1, PLA2G2C, PLA2G2D, PLA2G2F, PLA2G5, PLEKHA8, PLEKHB2, PLK2, PLLP, PLN, PLVAP, PNKD, PNRC1, PODXL, POGZ, POLE4, POLR2J2, POTEG, POTEM, POU5F1B, PPARG, PPIP5K1, PPM1D, PPM1N, PPP1R14C, PPP1R2, PPP1R37, PPP2R3A, PPP2R5B, PRB3, PRDM1, PRDX2, PRKAA2, PRKN, PRKX, PROK1, PRPH2, PRR18, PRRG2, PRSS37, PRXL2A, PSMB11, PSMB8, PSMD5, PTGES, PTP4A1, PTPN2, PTTG1IP, PURA, PXDC1, PXK, PYDC1, RAB1A, RAB20, RAB24, RAB28, RAB32, RAB41, RAB43, RAB5C, RABAC1, RABGEF1, RAD23B, RAD54B, RAD54L2, RANBP10, RAPGEF4, RARB, RASSF8, RBFOX3, RBM23, RBM47, RBPMS2, RCOR2, REEP3, REEP5, REEP6, RET, RFPL4B, RFXANK, RGS18, RGS8, RHBDL2, RILPL2, RIMOC1, RIPPLY1, RNASEH2C, RNF167, RNF185, RPL15, RPL7L1, RPS19BP1, RPS9, RRAD, RSPO4, RTF2, RTL8A, RTL8B, RUFY3, RXFP3, S100A11, S100A14, S100B, S1PR2, SAA4, SACK1F, SAMD10, SAMD12, SAMD13, SARS1, SASH3, SBDS, SCAMP5, SCARB1, SCN3B, SCN4B, SCN9A, SCRT2, SDCBP, SEC13, SEMA4C, SEMA4D, SEPTIN3, SERPINE2, SERPINH1, SGCE, SGK1, SGK3, SH2D4B, SH3BGRL2, SH3BGRL3, SH3TC2, SHISA6, SHISA7, SHISAL1, SIRT2, SIX2, SKA2, SKOR1, SLC10A3, SLC12A5, SLC16A2, SLC16A8, SLC17A1, SLC17A6, SLC1A2, SLC1A6, SLC2A1, SLC35D3, SLC37A2, SLC39A10, SLC39A9, SLC5A6, SLC6A13, SLC7A10, SLC8A1, SLC8A2, SLCO2B1, SLN, SMAP1, SMARCA5, SMC3, SMIM20, SMIM3, SMOX, SMPD3, SMTNL1, SNAPC3, SNN, SNTA1, SNTG2, SNURF, SNX33, SOBP, SOCS1, SOCS5, SOHLH2, SOST, SOWAHD, SOX10, SP5, SP6, SP8, SPAST, SPG21, SPHKAP, SPOCD1, SPP2, SPPL2C, SPRYD4, SPTBN2, SPTLC3, SPZ1, SREK1, SRF, SRP14, SRRM4, SRSF7, SRXN1, SSBP3, ST6GALNAC3, ST8SIA2, STAC3, STARD13, STAT6, STEAP1, STEAP1B, STIM2, STK40, STX1B, STX2, STX3, SUCLG2, SV2B, SYNDIG1L, SYNGR1, SYNGR3, SYNRG, SYT5, SZRD1, TAB2, TAF13, TAFAZZIN, TBC1D14, TBL1X, TCF21, TECTB, TENT4A, TET2, TEX19, TEX35, TEX55, TFAP2C, TFDP1, TFRC, TGFBR1, THEM6, THOC7, TIFAB, TIPRL, TLCD1, TLE5, TLR6, TMEFF1, TMEM120B, TMEM125, TMEM144, TMEM165, TMEM167A, TMEM170B, TMEM178B, TMEM183A, TMEM213, TMEM254, TMEM38B, TMEM40, TMEM69, TMSB10, TMX1, TNFSF14, TNFSF4, TNRC6A, TNS1, TNXB, TOB1, TOMM7, TOR2A, TPK1, TRAF1, TREML1, TRIAP1, TRIM14, TRIM71, TRMT112, TRMT61B, TRUB1, TSC22D3, TSEN54, TSHZ2, TSNARE1, TSPAN18, TSPAN9, TTC19, TTLL6, TTLL7, TTPA, TTYH3, TUBB4A, TVP23B, TXNDC2, TXNL4A, U2AF2, UBE2E2, UBE2G1, UBE2I, UBE2L3, UBFD1, UBTF, UCMA, UCP3, UGCG, UGP2, UGT2A1, ULBP1, ULBP2, UNC45B, UPF3A, USB1, USP33, USP38, USP48, USP54, UTP14C, UTS2, UXT, VAMP2, VAT1L, VGLL1, VHL, VILL, VPS4B, VRK1, VWC2L, WARS2, WASHC3, WASL, WDR82, XKR7, XKR9, XKRX, YBX3, YWHAB, YWHAG, ZBED3, ZBTB12, ZBTB16, ZC3HC1, ZDHHC20, ZFP62, ZGLP1, ZMYND11, ZNF2, ZNF213, ZNF23, ZNF286A, ZNF3, ZNF331, ZNF354C, ZNF367, ZNF397, ZNF432, ZNF488, ZNF496, ZNF544, ZNF587B, ZNF592, ZNF615, ZNF619, ZNF629, ZNF674, ZNF688, ZNF710, ZNF747, ZNF792, ZNF821, ZNG1A, ZNG1E, ZNHIT3, ZNHIT6, ZNRF1
